Gene lists read by software from the paper's tables and supplementary files (Rummagene). Names were converted to human gene symbols, whatever the organism studied; row order is not kept.

Genes (8): C12orf57, C2, C3, C4A, C5, C6, C7, C9
Column: plants-14-01840.nxml-Table_4-Label

Paper: PMC12196996
